Paper: PMC3201885
Source: Rummagene, which extracts columns of genes from supplementary tables. Genes are given as human symbols even where the study used another organism, and not in the table's order.

Column: gkr600.nxml--Bait
Caption: to bind to the bait which do not contain a SLiM (E[LISS] = 183.4) (**Table 2**)  Fitted MLE parameters demonstrate predicted properties of motifs under selection in seven Y2H screensBARD1BRCA1ECT2LIG4MDC1PAXIP1TP53BP1
Genes (7): PAXIP1 MDC1 TP53BP1 BARD1 BRCA1 ECT2 LIG4
